Paper: PMC6158480
Source: Rummagene, which extracts columns of genes from supplementary tables. Genes are given as human symbols even where the study used another organism, and not in the table's order.

Column: WJG-24-4208.nxml--Genetic_Tests
Caption: due to multiple system involvement, although a liver panel consisting of 41 genes (Table **2**)  Genetic testing resultsMutation tasterLiver Panel1c.1729A>Gc.2021T>Cc.3477C>Tc.3744C>AWhole exome sequencingc.893_894insTCGATP8B1CPT1ALRPPRCFLGG6PDPOMGNT1SERPINC1TGUSH2A
Genes (9): ATP8B1, CPT1A, FLG, G6PD, LRPPRC, POMGNT1, SERPINC1, TG, USH2A
